Source: Rummagene, which extracts columns of genes from supplementary tables. Genes are given as human symbols even where the study used another organism, and not in the table's order.

Genes (5): ABCG2 BPNT2 HELB MED28 PPM1K
Column: 12711_2025_1004_MOESM1_ESM.xlsx-Table_S2-Unnamed_1

Genes (6): ABCG2 BPNT2 HELB MED28 PPM1K UBXN2B
Column: 12711_2025_1004_MOESM3_ESM.xlsx-Table_S3-Unnamed_11

Paper: PMC12506307
